Paper: PMC10524552
Source: Rummagene, which extracts columns of genes from supplementary tables. Genes are given as human symbols even where the study used another organism, and not in the table's order.

Column: v1.xml-Table_1-Target
Genes (15): BIRC5 NAE1 RARG ROCK1 FLT1 IKBKB NFKB1 TOP2A MTOR TOP1 PIK3CA AURKA POLR2A AURKB EGFR
